Gene lists read by software from the paper's tables and supplementary files (Rummagene). Names were converted to human gene symbols, whatever the organism studied; row order is not kept.

Genes (7): AQP4, GFAP, HDAC2, HMOX1, MMP9, S100B, SLC1A2
Column: fsurg-12-1511242.nxml-Table_1-Molecular_changes_in_astrocytes

Paper: PMC12162669
